Paper: PMC7827403
Gene lists read by software from the paper's tables and supplementary files (Rummagene). Names were converted to human gene symbols, whatever the organism studied; row order is not kept.

Column: ijms-22-00541.nxml--Antibody
Genes (5): TFAM, COX4I1, SESN2, MAP1LC3B, OPA1
